Paper: PMC3082246
Source: Rummagene, which extracts columns of genes from supplementary tables. Genes are given as human symbols even where the study used another organism, and not in the table's order.

Column: 1471-2164-12-172-S6.XLS-Cluster2_-_HIR1-protein-protein_interactions_extracted_from_Biogrid
Caption: with HATs (e.g., SAS4, SAS5, RTT109; for detailed information, please refer to Additional file **6**)  Additional file 6AddFile6_Clusters_of_functionalBindingTF_BioGRid_protein_protein_interactions.xls Excel files. Results from BioGrid database. Here contains protein-protein interactions that extracted from BioGrid database for clusters of functional binding target  Click here for file
Genes (18): SPTLC2, CD1A, SMARCB1, YEATS4, CDC73, ELF1, MSI1, INO80B, ACVRL1, TADA1, SMARCC1, LEO1, SUPT16H, ELAC2, RBBP5, INO80C, ENG, ABCC8
